Source: Rummagene, which extracts columns of genes from supplementary tables. Genes are given as human symbols even where the study used another organism, and not in the table's order.

Genes (14): PPP1R3B, GCKR, ADIPOQ, ERLIN1, FADS1, PEMT, TRIB1, PNPLA3, CHUK, TM6SF2, LYPLAL1, MBOAT7, MTTP, CWF19L1
Column: HEP4-3-587-s001.docx-0-Gene_Name
Caption: at least one case‐control study in NAFLD (tribbles pseudokinase 1 [TRIB1], fatty acid desaturase [FAD**S1**)  Click here for additional data file

Paper: PMC6442707
